Paper: PMC3762592
Source: Rummagene, which extracts columns of genes from supplementary tables. Genes are given as human symbols even where the study used another organism, and not in the table's order.

Column: v1.xml-Table_1-Key_network_objects
Genes (12): SP1, ESR1, MAFG, EGR1, NFE2L1, RREB1, SOX2, YY1, JUN, MYC, FOXO3, MITF

Column: v1.xml-Table_2-Key_network_objects
Genes (12): FOXO1, ESR1, RREB1, REST, ZEB1, TBP, FOXO3, SOX2, SOX6, SOX5, MITF, MYC
